Paper: PMC3311579
Gene lists read by software from the paper's tables and supplementary files (Rummagene). Names were converted to human gene symbols, whatever the organism studied; row order is not kept.

Column: pone.0034060.pdf-1-Gene_symbol
Genes (6): CLTC DNM2 GAPDH HSPA5 RPL27 RPS29
